Paper: PMC9638969
Source: Rummagene, which extracts columns of genes from supplementary tables. Genes are given as human symbols even where the study used another organism, and not in the table's order.

Column: Table4.xlsx-Sheet1-Unnamed_6
Caption: Click here for additional data file
Genes (12): ALG5, CLASP2, HHEX, MYADM, NCF2, NLRC3, OXCT1, SERINC5, ST3GAL2, SUDS3, TIRAP, TRIB3

Column: Table7.xlsx-Sheet1-Unnamed_0
Caption: Click here for additional data file
Genes (29): KRT25, KRT27, KRT28, KRT31, KRT34, KRT35, KRT72, KRT73, KRT81, KRT83, KRT85, KRT86, KRTAP1-1, KRTAP1-3, KRTAP1-5, KRTAP11-1, KRTAP13-1, KRTAP15-1, KRTAP17-1, KRTAP2-1, KRTAP2-4, KRTAP22-2, KRTAP26-1, KRTAP3-1, KRTAP3-2, KRTAP3-3, KRTAP4-3, KRTAP7-1, KRTAP8-1
